Paper: PMC8561870
Gene lists read by software from the paper's tables and supplementary files (Rummagene). Names were converted to human gene symbols, whatever the organism studied; row order is not kept.

Column: 13395_2021_279_MOESM2_ESM.xlsx-Foglio1-Dataset_2
Caption: out of the dataset of more than 3800 proteins detected by single-fiber proteomics (Dataset **2**)  Additional file 2: Dataset 2. Human muscle proteins showing a statistically significant difference between fiber types
Genes (389): ABCC9, ABCF1, ACAA2, ACADS, ACAT1, ACOT9, ACSL1, ACTN1, ACTN2, ACTN3, ADPRS, ADSL, AGL, AGMAT, AHNAK2, AIMP1, AK1, AKT1, ALDH1L1, ALDH5A1, ALDH6A1, ALDH7A1, ALDOA, AMPD1, ANK1, ANKRD2, ANKRD35, ANP32B, ANXA5, APEH, APOBEC2, APOO, APOOL, ART3, ASB2, ASPH, ATL2, ATP1A1, ATP1B4, ATP2A1, ATP2A2, ATP5F1A, ATP5F1C, ATP5PO, BANF1, BCAP29, BCKDHA, BCKDHB, BCL2L13, BDH1, BIN1, BYSL, CAB39, CACNA2D1, CACNB3, CACNG1, CAND2, CAP2, CAPZA1, CASQ1, CASQ2, CAV1, CAVIN4, CCDC124, CCDC93, CD36, CD38, CD58, CD99, CDH13, CES2, CHCHD3, CISD2, CKM, CKMT2, CLCC1, CLUH, CNP, COA3, COBL, COQ10A, COQ8A, COX11, COX20, COX4I1, COX5A, COX5B, COX6B1, COX6C, COX7C, COXFA4, CPS1, CPT1B, CRAT, CSRP3, CYB5R1, CYB5R3, DBT, DCTN2, DCXR, DDAH1, DDOST, DECR1, DECR2, DES, DGAT1, DGLUCY, DHRS4, DNAJA4, DOCK1, DST, DYNC2H1, DYSF, ECH1, EEF1A2, EEF1D, EEF2, EIF3L, EIF4A2, EMILIN1, ENO1, ENO3, EOGT, EPM2A, EPRS1, ERC1, ESD, ESYT1, ETFA, ETFB, ETFRF1, FBP2, FHOD1, FIP1L1, FKBP1A, FNDC1, FTH1, FUBP1, GAPDH, GDE1, GDI2, GGCT, GLO1, GNAS, GNB1, GPD1, GPD2, GPI, GSS, GSTP1, GTF2F1, GYG1, HACD1, HADH, HADHA, HADHB, HAPLN1, HDHD5, HK1, HMCN2, HNRNPA0, HNRNPD, HNRNPK, HNRNPM, HSD17B10, HSDL2, HSP90AA1, HSPA9, HSPB1, HSPB2, HSPB3, HSPB6, IDH2, IDI1, IMMT, ISCA2, ITGB1, ITGB1BP2, ITGB6, IVD, JPH1, JPH2, JSRP1, KGD4, KLHL40, KPNB1, LACTB, LDAF1, LDHA, LGALS1, LMOD2, LRRC39, LSS, LYRM4, MAEA, MAOA, MAOB, MCCC1, MCU, ME2, MLEC, MLYCD, MRPL40, MRPS7, MT-ATP6, MT-CO2, MTHFR, MYBPC1, MYBPC2, MYL1, MYL11, MYL2, MYL3, MYL5, MYL6B, MYL7, MYLK2, MYOM3, MYOZ2, MYOZ3, NACA, NAP1L4, NDUFA10, NDUFA2, NDUFA3, NDUFA6, NDUFA7, NDUFA8, NDUFA9, NDUFB10, NDUFB11, NDUFB2, NDUFB5, NDUFB8, NDUFS1, NDUFS5, NDUFS6, NDUFS7, NDUFS8, NDUFV1, NDUFV2, NDUFV3, NME3, NNT, NPEPPS, NT5C3A, OBSCN, OGDH, OMA1, ORM1, P4HB, PACSIN3, PADI2, PBXIP1, PCCB, PCYOX1, PDIA6, PDLIM1, PDLIM5, PDLIM7, PERM1, PFKM, PGK1, PGM1, PGM5, PHB2, PHKB, PHKG1, PHPT1, PIGR, PKM, PLBD1, PLG, PLIN5, PLN, PNKD, POF1B, POPDC2, PPP1R8, PPP3CA, PRDX1, PRDX4, PREB, PREP, PRH1, PRKAR1A, PRPSAP2, PRR33, PSMA3, PSMA6, PSMA7, PSMB5, PSMB6, PSMB7, PSMC2, PSMC4, PSMC5, PSMC6, PSMD13, PSMD2, PTBP1, PYGM, RAB10, RAB3GAP2, RANBP1, RDH11, ROCK2, RPS6KA3, RTN2, RTN4, RYR1, RYR3, SAMM50, SARM1, SCAF8, SDHB, SGCD, SH3BGR, SIRT2, SLC16A3, SLC25A4, SLC35A4, SLC37A4, SLC66A2, SMDT1, SMIM12, SMIM20, SMPD4, SMTNL2, SNTB1, SPCS2, SPINK5, SPTLC2, SSPN, ST6GALNAC1, STAC3, STUB1, STX4, STXBP3, SUOX, SYNCRIP, SYNGR2, SYNRG, SYPL2, TECR, TFRC, TIMM13, TIMM21, TIMM8A, TMEM126A, TMEM205, TMEM43, TMT1A, TNC, TNNC1, TNNC2, TNNI1, TNNI2, TNNT1, TNNT3, TNS1, TPI1, TPM1, TPM3, TPR, TRDN, TRIOBP, TRIP10, TSPO, TUBA4A, TUBB4B, UBE2I, UBE2K, UBE3A, UGP2, UNC45B, UQCC2, UQCRB, UQCRC1, USP13, USP15, VAPA, VDAC1, VDAC2, VDAC3, WDR11, XPNPEP1, YBX3, ZC3H11A

Column: 13395_2021_279_MOESM3_ESM.docx-1-Gene_name
Caption: compared with 2X and type 1 fibers (1 > 2a, 2x > 2a) (Table **S1**)  Additional file 3: Figure S1. Fiber type distribution of calmodulin and some Ca2+-calmodulin-dependent muscle proteins. Figure S2. Malate-aspartate shuttle: fiber type distribution of cytosolic and mitochondrial proteins. Figure S3. Fiber type distribution of adenylate kinase and enzymes of the purine nucleotide cycle. Table S1. Minor patterns of muscle proteins showing a statistically significant difference between fiber types. Table S2. Myofibrillar proteins, including sarcomeric cytoskeleton. Table S3. Cytoskeleton and cytoskeleton-associated proteins. Table S4. T-tubules and sarcoplasmic reticulum (SR). Table S5. Dystrophin and integrin complexes and membrane repair systems. Table S6. Glycolysis and NADH shuttles
Genes (42): ACTN2, ACTN3, CAPZA1, CAPZA2, CAPZB, CFL2, KLHL40, KLHL41, LMOD2, LMOD3, LRRC39, MYBPC1, MYBPC2, MYBPH, MYL1, MYL11, MYL2, MYL3, MYL6B, MYOM1, MYOM2, MYOM3, MYOT, MYOZ1, MYOZ2, MYOZ3, MYPN, NEB, OBSCN, SYNPO2, TCAP, TMOD4, TNNC1, TNNC2, TNNI1, TNNI2, TNNT1, TNNT3, TPM1, TPM2, TPM3, TTN

Column: 13395_2021_279_MOESM3_ESM.docx-2-Gene_name
Genes (42): ANKRD2, ANKRD35, CLIP1, CMYA5, CNP, COBL, CSRP3, DES, FHL1, FHL3, FHOD1, FKBP3, FLNC, HOOK3, IGFN1, LDB3, LMCD1, MAP1A, MAP1LC3B, MAP4, MAPRE2, NES, NRAP, PDLIM1, PDLIM3, PDLIM7, PGM5, PLEC, SMTNL1, SMTNL2, SYNC, SYNM, TBCA, TUBA1A, TUBA1B, TUBA4A, TUBA8, TUBB, TUBB2B, TUBB4B, XIRP1, XIRP2

Column: 13395_2021_279_MOESM3_ESM.docx-3-Gene_name
Genes (31): ASPH, ATL2, ATP2A1, ATP2A2, BIN1, CACNA1S, CACNA2D1, CACNB1, CACNG1, CALR, CANX, CASQ1, CASQ2, DNM2, FKBP1A, HRC, JPH1, JPH2, JSRP1, MLEC, PLN, REEP5, RTN2, RTN4, RYR1, SRL, STAC3, SYPL2, TMEM38A, TMEM38B, TRDN

Column: 13395_2021_279_MOESM3_ESM.docx-4-Gene_name
Genes (28): ANXA2, ANXA5, ANXA6, BIN1, CAVIN1, DAG1, DMD, DTNA, DYSF, EHD1, ITGA1, ITGA7, ITGB1, LGALS1, PARVB, SGCA, SGCB, SGCD, SGCG, SNTA1, SNTB1, SORBS2, SSPN, TLN1, TLN2, TNS1, TRIM72, VCL

Column: 13395_2021_279_MOESM3_ESM.docx-5-Gene_name
Genes (25): AGL, ALDOA, ENO3, GAPDH, GOT1, GOT2, GPD1, GPD2, GPI, LDHA, MDH1, MDH2, PFKM, PGAM2, PGK1, PGM1, PHKA1, PHKB, PHKG1, PKM, PYGM, SLC25A11, SLC25A12, SLC25A13, TPI1
